Paper: PMC3588474
Gene lists read by software from the paper's tables and supplementary files (Rummagene). Names were converted to human gene symbols, whatever the organism studied; row order is not kept.

Column: e-69-0o430.pdf-0-Unnamed_0
Genes (9): C12orf57, C2, C3, C4A, C5, C6, C7, C9, RLN2
